Paper: PMC11952667
Source: Rummagene, which extracts columns of genes from supplementary tables. Genes are given as human symbols even where the study used another organism, and not in the table's order.

Column: NIHPPRS5915426V1-supplement-1.pdf-12-Target_Gene
Genes (15): DNMT3L, KLF2, ZIC2, ASF1A, TFCP2L1, UVRAG, SALL4, CARHSP1, NANOG, SOX2, ZNF8, POU5F1, DPPA3, KLF4, KLF17
